Gene lists read by software from the paper's tables and supplementary files (Rummagene). Names were converted to human gene symbols, whatever the organism studied; row order is not kept.

Genes (153): ADAM18, ADAM22, ADAM23, ADGRB1, ADGRG6, ADRB3, AKAP6, ALOX15, ALPL, ALX1, ALX3, ANK3, AOC2, ARHGAP4, ASIC2, AZU1, BBS7, BMP5, C4BPA, CALB2, CALCRL, CAPN6, CCDC116, CCDC73, CCND2, CD2, CD22, CDCP1, CDON, CEP85L, CFAP100, CFAP161, CILP2, CITED1, CKM, CNTFR, CRISPLD2, CTNNA3, DHCR7, DLK1, DPP4, DSG2, DSP, EFEMP1, ERBB3, EYA2, FBLN5, FFAR2, FLT1, FN1, FOXF1, GABRA1, GALNT9, GCSH, GDNF, GJB5, GLDN, GNG4, GOT1L1, HAND2, HMCN1, HOXA13, HOXC12, HOXC13, HSPA4L, HUNK, HVCN1, IGSF5, IL13RA2, IL2RA, IL33R, ISL1, KASH5, KCNN3, KLHL6, KLKB1, KRT23, LCN2, LRATD1, LRCH2, LRP3, LSMEM1, MGAT4C, MYO7A, MYORG, MYRF, NAALAD2, NIM1K, NKX3-1, NLRC3, NNMT, NPPC, NPTX1, NRK, NSMF, NUP210, OTOGL, PAX1, PAX3, PDE1B, PDE3A, PDE7B, PEG10, PHACTR2, PLEKHG4, PLPPR3, PLPPR5, PLXNC1, PPP1R9A, PRRG3, PSD3, PTK7, PTPDC1, RAB3B, RAP1GAP2, RASL11A, RASSF6, RASSF9, RGS1, ROPN1L, RORC, RTN4R, S100G, SCN7A, SCT, SEZ6L2, SKAP2, SLC29A4, SLC35F1, SLC35F2, SLC8A1, SLCO1A2, SLIT2, SP9, SSTR1, STRIP2, TBX5, TMEFF2, TMEM144, TMTC2, TNIK, TRIO, TSHZ2, TST, UNC5C, UNC5D, VIPR2, WSCD2, WT1, XKR4, ZBTB20, ZIC4, ZSWIM6
Column: 42003_2023_4523_MOESM3_ESM.xlsx-D10-Unnamed_42
Caption: Across all 250 adipose tissue samples, a total of **1**  Supplementary Data 1-45

Genes (40): ACKR4, AHRR, BMP5, C1QL1, CBLN3, CDH24, CFB, CFI, COL13A1, COL4A5, COL4A6, CXCL14, DGKI, EMX2, EN1, EXOC3L2, GATA6, GLI3, GNG8, HOXC11, IRX1, ITIH4, JPH4, MAB21L1, MICAL2, MYH1, MYL1, MYL2, PENK, PTGFR, RERG, RHPN2, ROBO3, SERPINE3, SHISAL1, SHOX2, SRRM3, TBX15, TGM2, UNC5C
Column: 42003_2023_4523_MOESM3_ESM.xlsx-D10-Unnamed_45
Caption: Across all 250 adipose tissue samples, a total of **1**  Supplementary Data 1-45

Genes (32): ACOT11, ADAM18, ANKRD29, C1QTNF6, CAPN3, CCBE1, COL6A5, CREB3L3, DMBT1, EYA2, GJB5, GLP1R, GPM6B, HBB, HOXB3, HTRA4, MAMDC2, MAP3K15, MMP9, MSR1, NEUROG2, NPR3, PAX2, PHEX, SIGLEC15, SLC43A2, SLC6A6, SPP1, STAR, TCF23, UNC5D, ZNF514
Column: 42003_2023_4523_MOESM3_ESM.xlsx-D10-Unnamed_48
Caption: Across all 250 adipose tissue samples, a total of **1**  Supplementary Data 1-45

Genes (14): ALX3, ATP10A, CXCL14, DKK2, GLP1R, KCNMA1, KERA, MLIP, MYL1, MYL2, SHOX2, ST14, TBX15, UPK3B
Column: 42003_2023_4523_MOESM3_ESM.xlsx-D10-Unnamed_51
Caption: Across all 250 adipose tissue samples, a total of **1**  Supplementary Data 1-45

Genes (364): ACACB, ACTA1, ACTC1, ACTN2, ACTN3, ACVR2B, ADCY2, AGBL1, AGL, AJM1, AK1, AKAP6, ALDH1A2, ALPK2, AMPD1, ANK1, ANKRD1, ANKRD2, ANKRD23, ANO5, APOBEC2, AQP4, ARPP21, ART3, ASB11, ASB12, ASB14, ASB15, ASB16, ASB18, ASB4, ASB5, ASIC3, ATCAY, ATG9B, ATP1A2, ATP1B4, ATP2A1, ATP2A2, B3GALT1, B4GALNT3, BAG2, BARX2, BEST3, BIN1, C2CD4B, C4BPA, CA3, CACNA1S, CACNB1, CACNG1, CACNG6, CAMK2A, CAND2, CAP2, CAPN3, CASQ1, CASQ2, CASTOR2, CAV3, CAVIN4, CCDC13, CDH15, CELA3B, CEP85, CHRNB1, CHRND, CKMT2, CLCN1, CLIP4, CMYA5, COL2A1, COL6A5, CORO6, CREB3L3, CREM, CSRP3, DCAF6, DCLK3, DDIT4L, DES, DHDH, DHRS7C, DNAJB5, DOK7, DRD1, DSCAML1, DUSP26, EDA2R, EEF1A2, EGFL8, ENO3, EPM2A, ERFE, ESPN, F10, FABP3, FAM124A, FAM151A, FAM180A, FAM180B, FBXO32, FBXO40, FEM1A, FEZ1, FGF6, FHIP1A, FHL3, FITM1, FLNC, FOXC2, FREM2, FSD2, GADL1, GAPDH, GATA5, GDNF, GMPR, GOT1, GPAT3, GPR157, GPR158, GPT, GREB1L, GRIP2, HHATL, HJV, HOMER2, HOXA10, HOXA11, HOXC10, HOXC11, HOXC13, HOXD1, HRC, HSPB2, HSPB3, HSPB6, HSPB7, IFITM10, IGFN1, IP6K3, ITGB1BP2, ITGB6, JPH1, JPH2, JSRP1, KBTBD12, KCNA7, KCNC4, KCNJ11, KCNJ12, KCNJ2, KCNQ5, KCTD16, KLHL30, KLHL34, KLHL38, KLHL40, KLHL41, LBX1, LDB3, LDHA, LINGO1, LMOD2, LMOD3, LRRC14B, LRRC2, LRRC38, MACROD1, MAFA, MAPT, MB, MBNL3, MCCD1, MEGF9, METTL21C, MLF1, MMD2, MMP19, MMP9, MRLN, MSX2, MYBPC1, MYBPC2, MYBPH, MYF5, MYF6, MYH2, MYH7B, MYL11, MYL3, MYL6B, MYLK2, MYLK3, MYO18A, MYO18B, MYOD1, MYOM1, MYOM2, MYOM3, MYOZ2, MYOZ3, MYPN, MYRF, NANOS1, NEB, NEURL1, NEURL2, NKAIN1, NMNAT3, NMRK2, NOL3, NRAP, OBSCN, OTUD1, PACSIN3, PARVB, PAX2, PAX7, PCBP3, PDE4C, PDE4D, PDE4DIP, PDE7A, PDLIM3, PEBP4, PERM1, PFKM, PGAM2, PGM1, PGPEP1L, PHKA1, PHKG1, PHOSPHO1, PITX2, PKIA, PKM, PLA2G5, PLCH2, PLPP7, PM20D2, PNCK, PNMT, POPDC1, POPDC2, POPDC3, POU3F2, PPDPFL, PPM1J, PPP1R12B, PPP1R14C, PPP1R1A, PPP1R27, PPP4R4, PRKCQ, PROB1, PRR7, PTGES3L, PTP4A3, PYGM, RAPSN, RBFOX1, RBM20, RBM24, RCAN1, RPL3L, RRAD, RTN2, RYR1, S100A2, SAMD13, SATB2, SBK3, SCEL, SCN1B, SCN4A, SEMA6C, SFRP4, SGCA, SGCG, SH3GL3, SHISA2, SIM2, SIX4, SLC12A2, SLC25A4, SLC29A2, SLC39A8, SLC8A3, SLCO5A1, SLIT3, SLN, SMCO1, SMPX, SMTNL1, SMTNL2, SMYD1, SMYD2, SNAI3, SNTA1, SNX22, SPEG, SPTB, SRL, SRPK3, STAC3, STAR, STARD10, STMN2, STRIP2, STXBP5L, SUCNR1, SYNM, SYNPO2L, SYPL2, TAFA5, TBX1, TBX5, TCAP, TCF21, TCF23, TEAD4, TIAM2, TMEM233, TMEM38A, TMEM52, TMOD1, TMOD4, TNNC1, TNNC2, TNNI1, TNNI2, TNNT1, TNNT3, TP63, TPBGL, TPM1, TPM2, TPM3, TRDN, TRIM54, TRIM55, TRIM63, TRIM7, TTN, TUBA4A, TXLNB, UCP3, UNC45B, UNC93A, USP13, USP2, VGLL2, VWA7, VXN, WNK2, WT1, XIRP1, XIRP2, YBX3, YIPF7, ZNF703, ZNF774
Column: 42003_2023_4523_MOESM3_ESM.xlsx-D10-Unnamed_54
Caption: Across all 250 adipose tissue samples, a total of **1**  Supplementary Data 1-45

Genes (1195): ABCA2, ABCA4, ABCB4, ABCC2, ABHD11, ACACB, ACAD8, ACBD7, ACKR5, ACOD1, ACOT6, ACOX2, ACSS3, ACTA1, ACTC1, ACVR1C, ACVRL1, ADAM12, ADAM18, ADAM22, ADAM23, ADAMDEC1, ADAMTS1, ADAMTS13, ADAMTS3, ADAMTS7, ADAMTSL2, ADAMTSL4, ADAMTSL5, ADAP1, ADCY2, ADCY5, ADGRB1, ADGRG2, ADGRG5, ADGRG6, ADGRL1, ADIPOR2, ADORA1, ADORA2A, ADRB3, ADTRP, AFAP1L2, AGAP2, AGPAT2, AGRN, AGXT2, AHR, AIF1L, AKAP6, ALK, ALOX15, ALPK3, ALPL, ALX1, AMDHD1, AMIGO1, AMN, AMOT, AMPD3, AMZ1, ANK3, ANKEF1, ANKRD55, ANKRD9, ANLN, ANO4, APCDD1, APEX2, APOF, AQP9, ARAP2, ARC, ARHGAP4, ARL14EPL, ARL4D, ARL9, ARMC12, ARMCX2, ARMCX4, ART4, ASF1B, ASIC2, ASPHD1, ASTN1, ATP1A2, ATP1B1, ATP1B2, ATP2B2, ATP6V1G2, ATP8A1, AVP, AVPR1A, AVPR2, AXIN2, B3GALT2, B3GAT2, B3GNT3, B3GNT7, B4GALNT1, B4GALNT3, B4GALNT4, B4GALT6, BAALC, BACH2, BAIAP2L1, BAMBI, BARX1, BARX2, BATF2, BATF3, BCAS1, BCAT1, BCL11B, BCL2A1, BCO1, BDH1, BDKRB2, BEAN1, BEND6, BEX5, BHLHE22, BHLHE41, BLK, BMAL2, BMP3, BMP4, BMP5, BMP7, BMX, BNC1, BOC, BOLA3, BRINP2, BRSK1, C1QTNF9, C1S, C4BPA, C7, CA11, CA13, CA8, CABP5, CACNA1H, CACNA2D2, CACNG4, CADM4, CALB2, CALHM3, CAMK4, CAPN5, CAPN6, CAPRIN2, CARD11, CARNS1, CATSPERZ, CBFA2T3, CCDC102B, CCDC13, CCDC146, CCDC187, CCDC190, CCDC192, CCDC7, CCDC88B, CCKAR, CCL1, CCL19, CCL21, CCL5, CCNB1IP1, CCND2, CCNE1, CCNF, CCNI2, CCR3, CCR4, CCR8, CCRL2, CD19, CD2, CD22, CD226, CD24, CD244, CD27, CD274, CD300LF, CD38, CD3D, CD3E, CD3G, CD4, CD5, CD55, CD6, CD68, CD69, CD7, CD72, CD74, CD8A, CD8B, CD96, CDC45, CDH1, CDH19, CDHR5, CDK5R1, CDRT4, CELSR1, CENPW, CEP85L, CERCAM, CERS1, CERS4, CFB, CFI, CFTR, CGNL1, CH25H, CHAC1, CHL1, CHN1, CHRD, CHRM2, CHRNB4, CHST8, CIART, CIB4, CIDEA, CIITA, CIMAP2, CISH, CITED1, CITED4, CKM, CLDN1, CLEC12A, CLEC17A, CLEC4F, CLGN, CLIC5, CLMP, CLNK, CMKLR2, CMTM5, CNN1, CNN2, CNTFR, CNTNAP2, COL13A1, COL14A1, COL23A1, COLEC12, COMP, CPA3, CPAMD8, CPN2, CPNE5, CPNE6, CPT1C, CPXM2, CRACDL, CRB2, CRB3, CREB5, CRHR2, CRISPLD1, CRTAM, CRYBG2, CSPG5, CSRP2, CST7, CTBS, CTHRC1, CTNNA3, CTNNAL1, CTSB, CTSW, CX3CR1, CXCL10, CXCL11, CXCL13, CXCL9, CXCR3, CXCR4, CXCR6, CYB561, CYFIP2, CYLC1, CYP17A1, DACT2, DAGLA, DBI, DCC, DENND1C, DES, DGKG, DHCR24, DIAPH3, DIRAS1, DKK3, DLG3, DLK1, DLX4, DMBT1, DNA2, DNAH7, DNAJC22, DOLK, DPP4, DPY19L2, DPYS, DPYSL3, DPYSL4, DRD3, DRD4, DSG2, DSP, DTNA, DTX1, DUSP1, DYNC1I1, ECHS1, ECSCR, EDN3, EEF1B2, EEF2KMT, EFEMP1, EFHD1, EFS, EGFL8, EHF, EIF4EBP1, ELMOD1, ELOVL4, EMB, EMID1, EMILIN3, EN2, ENHO, ENO2, ENPP5, ENTPD8, ENTREP1, EOMES, EPB41L4B, EPHA10, EPHA7, EPHB3, EPHB6, EPPK1, ERBB3, ERI2, ESYT3, ETV1, EVA1A, EXOC3L1, EYA1, EYA2, EYA4, F11, FABP4, FADS2, FAM107A, FAM107B, FAM131B, FAM162B, FAM174B, FAM181B, FAM221B, FAM3B, FAR2, FASLG, FBLN5, FBXL22, FBXO2, FBXO24, FBXO36, FBXO47, FCER1A, FCGR2B, FCGR3A, FCHO1, FCRLA, FCRLB, FFAR2, FGF5, FGF9, FGFR2, FGL2, FHL1, FHOD3, FLNC, FLRT2, FLT3, FLT4, FMOD, FN1, FNDC9, FOXC1, FOXC2, FOXD2, FOXD3, FOXF1, FOXO6, FOXS1, FRRS1L, FURIN, FYB2, FZD2, FZD7, GABBR2, GABRA3, GABRB1, GABRB2, GADD45B, GALNT15, GALR3, GAS1, GATA5, GATA6, GBP6, GCAT, GCNT4, GDAP1L1, GDE1, GDF1, GFI1, GFPT2, GFRA1, GIMAP1, GIMAP6, GJB3, GJC3, GLIS1, GLRX2, GNA12, GNA14, GNG14, GNLY, GOT1L1, GPI, GPLD1, GPR171, GPR174, GPR35, GPRC5A, GPRIN3, GPSM2, GPX2, GRAMD1C, GRAP2, GRIA1, GRID1, GRIK4, GRIK5, GRIN2C, GRIP1, GRIP2, GRM2, GSS, GSTA1, GZMA, GZMK, HABP4, HAND2, HBB, HDC, HDDC2, HERC6, HERPUD1, HEY2, HHATL, HIF1A, HIF3A, HLCS, HMCN1, HMCN2, HMGB3, HMX1, HOOK1, HOPX, HOXA1, HOXA11, HOXA13, HOXA4, HOXB2, HOXB3, HOXB5, HOXC12, HOXC13, HOXC4, HPCA, HPGDS, HRH3, HRH4, HS3ST1, HS3ST2, HS3ST3A1, HS3ST5, HS6ST2, HSF2BP, HTR1B, HTR2B, HTRA3, HUNK, ICAM3, ICOS, ICOSLG, IDO1, IER3, IFNLR1, IGDCC4, IGF1, IGF2, IGFBP2, IGFBP6, IGFN1, IGLON5, IGSF1, IGSF3, IHO1, IKZF2, IKZF3, IL10, IL12RB1, IL12RB2, IL13RA2, IL17D, IL18, IL18R1, IL18RAP, IL1A, IL1B, IL21R, IL25, IL27RA, IL2RA, IL2RB, IL33R, IL34, IL7R, INHBA, IP6K3, IRF1, IRF6, IRX2, ISL1, ISLR, ISLR2, ITGA11, ITGA7, ITGA8, ITGAD, ITGB4, ITGB7, ITIH4, ITK, JAK3, JAKMIP1, JPH1, KANK3, KANK4, KBTBD6, KCNA3, KCNA4, KCNA5, KCNA6, KCNAB3, KCNC2, KCNC4, KCNE3, KCNH2, KCNH3, KCNJ3, KCNK3, KCNK7, KCNN3, KCNT2, KIAA1210, KIAA1217, KIAA1755, KIF17, KIF1A, KL, KLF2, KLHL1, KLHL25, KLK10, KLK4, KLKB1, KLRF1, KRABD3, KRT18, KRT19, KRT7, KRT8, KRT80, LAMA1, LAMP3, LARGE2, LAT, LBP, LCK, LCT, LDLRAD3, LEF1, LEKR1, LGALS3, LGI3, LGI4, LIF, LIG1, LIN7A, LINGO1, LINGO4, LIPI, LMAN1L, LMNTD1, LMNTD2, LMO7, LMX1B, LPCAT2, LRCH2, LRFN5, LRG1, LRP2, LRP4, LRP8, LRRC17, LRRC3B, LRRC56, LRRIQ1, LRRN1, LRRN4, LRTM2, LSMEM2, LTB, LTB4R2, LTBP1, LTBP3, LTF, LVRN, LY75, LY9, LYPD6B, MAB21L1, MAFF, MAG, MAP3K7CL, MAPK13, MAPK4, MARCKSL1, MAST1, MBOAT1, MEGF6, MEIS1, MEIS2, MEST, METRN, MGAT4C, MGP, MGST1, MGST3, MLIP, MMD2, MMP25, MMRN1, MN1, MND1, MOB3C, MOGAT1, MPP2, MPP7, MPV17L, MPV17L2, MPZ, MROH6, MRPL41, MS4A10, MSLN, MSR1, MST1, MT3, MXI1, MYBPC2, MYBPH, MYH1, MYH11, MYH2, MYL1, MYL2, MYOCD, MYRF, NAALAD2, NACAD, NCAM1, NCAM2, NCF1, NCKAP5, NCR1, NDNF, NDST3, NEFL, NEUROG2, NFATC2, NGF, NGFR, NHERF2, NKD1, NKD2, NKG7, NKPD1, NKX3-1, NKX3-2, NLGN1, NLGN4X, NLRC3, NLRP5, NMNAT3, NNMT, NOS1, NOX5, NPPC, NPY1R, NPY5R, NR1D1, NR1I3, NR2F1, NRIP2, NRL, NRXN2, NSG1, NT5C1A, NTRK3, NUGGC, NUP210, NUPR2, NUTM1, NXN, OCA2, ODAD3, OGN, OLFM2, OLR1, OMD, OSCAR, OTOF, OTOGL, P2RX7, P2RY6, P2RY8, P3H2, PAK5, PAMR1, PARD6B, PARD6G, PATL2, PAX1, PAX2, PBK, PCDH10, PCDH19, PCK2, PCOLCE2, PCP4, PCYT1B, PDCD1, PDCD1LG2, PDE10A, PDE1B, PDE4B, PDLIM1, PDLIM3, PDLIM4, PDPN, PDZD4, PDZD7, PDZK1IP1, PDZRN4, PEAK3, PEG10, PELI3, PERP, PFKFB2, PGAP4, PGBD2, PHEX, PHF24, PHF7, PHGDH, PI16, PIGW, PIK3R6, PIM1, PITX1, PITX2, PKD2L1, PKHD1L1, PKP1, PLA2G15, PLA2R1, PLAC8, PLAT, PLCE1, PLCXD3, PLD4, PLEKHA7, PLEKHG4, PLEKHG5, PLEKHN1, PLK5, PLLP, PLP1, PLPPR1, PLPPR5, PM20D1, PM20D2, PMEL, PMM2, PNCK, PNMA8B, POMC, POP1, POPDC2, POU2F3, PPFIA2, PPP1R14A, PPP1R9A, PPP2R2B, PPP5C, PRDM6, PRELP, PRF1, PRG4, PRKCZ, PROB1, PROM1, PROX1, PRR36, PRRG3, PRRG4, PRRT1, PRRT2, PRRX1, PRSS35, PRSS36, PSCA, PSMB9, PTCHD1, PTGDS, PTGER1, PTGER4, PTGIS, PTGS1, PTHLH, PTK7, PTPN7, PTPRCAP, PTPRD, PTPRN, PTPRU, PVRIG, PXT1, QRICH2, RAB11FIP4, RAB27B, RAB37, RAB3C, RAB44, RAB6B, RAD51AP1, RALGPS2, RARB, RARG, RASAL3, RASD1, RASGRP1, RASSF10, RASSF5, RBM3, RBM47, RECK, RELN, RERG, REX1BD, RFX2, RGS18, RGS8, RGS9, RHBDF2, RHEX, RHOD, RIMS2, RINL, RIPK4, RIPOR2, RIPPLY2, RNASEL, RNF112, RNF122, RNF208, RNF39, ROBO2, ROBO3, ROR1, ROR2, RPH3A, RPRM, RSPO1, RTKN, RTL10, RTN1, S100A5, S100G, S1PR4, SACK1D, SALL2, SAMD3, SAP25, SATB2, SBSPON, SCD, SCD5, SCEL, SCG3, SCML4, SCN2B, SCN3B, SCN4B, SCN5A, SCN7A, SCN8A, SCNN1A, SCP2D1, SCRG1, SCUBE3, SDCBP2, SDF2L1, SDK2, SELENBP1, SELL, SEMA3B, SEMA3D, SEMA4A, SEMA4B, SEMA4D, SEMA5A, SEPTIN1, SERINC2, SERPINA1, SERPINA5, SERPINB5, SERPINF2, SEZ6L2, SFRP1, SFRP2, SFRP5, SFXN5, SGCE, SH2D1A, SH2D2A, SH2D4A, SH3PXD2A, SH3RF2, SHANK1, SHISA2, SHISA3, SHMT1, SIGLEC11, SIGLEC15, SIM2, SKAP1, SKAP2, SKOR1, SLA2, SLAMF1, SLAMF8, SLC16A12, SLC16A7, SLC1A1, SLC25A1, SLC25A16, SLC25A20, SLC25A22, SLC25A27, SLC27A5, SLC28A1, SLC2A1, SLC2A4RG, SLC35F1, SLC35F2, SLC38A11, SLC45A3, SLC4A3, SLC5A2, SLC6A6, SLC8A1, SLC8A3, SLC9A7, SLCO2B1, SLCO5A1, SLIT1, SLIT2, SLITRK5, SMAD9, SMCO2, SMCO3, SMPD3, SNCA, SNX20, SOBP, SORBS2, SORCS1, SOST, SOWAHC, SOX10, SOX11, SOX2, SOX8, SOX9, SP110, SP5, SP7, SP9, SPDEF, SPEG, SPIB, SPINK4, SPINT1, SPN, SPOCK1, SPSB4, SRCIN1, SREBF1, SRPX2, SRRM3, SSC5D, ST6GAL2, ST8SIA2, STAC2, STAT4, STC1, STIL, STK32A, STON2, STRA6, STYK1, STYXL1, SULF2, SUSD2, SUSD3, SUSD4, SYNDIG1, SYNE2, SYNM, SYT15, SYT3, SYT9, TAC1, TACSTD2, TAFA5, TANC2, TARS3, TAS1R1, TBC1D10C, TBC1D4, TBX1, TBX18, TBX21, TBX5, TBXA2R, TC2N, TCF21, TDRD10, TECR, TESC, TESPA1, TEX11, TFAP2B, TGM2, TH, THBD, THBS1, THSD4, TIFA, TJP3, TKT, TLDC2, TLE1, TLR10, TLR5, TMED3, TMEFF2, TMEM121, TMEM121B, TMEM132C, TMEM132E, TMEM151A, TMEM156, TMEM176A, TMEM176B, TMEM178B, TMEM200A, TMEM235, TMEM25, TMEM255A, TMEM26, TMEM35A, TMEM35B, TMEM59L, TMEM61, TMEM71, TMEM74, TMEM98, TMTC1, TMTC2, TNFRSF19, TNFRSF25, TNIK, TNNI3, TNNT1, TNS4, TNXB, TOX, TOX2, TP73, TPBGL, TPPP, TPSB2, TRAF3IP3, TRAF5, TRERF1, TRHDE, TRIM10, TRIM14, TRIM17, TRIM31, TRMT9B, TRO, TRPC3, TRPV6, TSHZ2, TSPAN2, TSPAN5, TSPYL5, TUBB4A, TXK, TXNDC16, TYMS, UBASH3A, UGT8, UMODL1, UNC13A, UNC13C, UNC5C, UNC5D, UNC80, UPK1B, UPK3B, USP43, VASH2, VGF, VIPR2, VIT, VWA2, VWA3B, VXN, WDR87, WEE1, WNK4, WNT10A, WNT10B, WNT2B, WNT6, WNT9A, WSCD1, WSCD2, WT1, XAF1, XCL1, XCR1, ZC3H12D, ZFR2, ZIC1, ZIC4, ZNF185, ZNF536, ZNF554, ZNF683, ZNF703, ZNF891, ZPBP
Column: 42003_2023_4523_MOESM3_ESM.xlsx-D10-Unnamed_57
Caption: Across all 250 adipose tissue samples, a total of **1**  Supplementary Data 1-45

Genes (138): ACKR3, ACTA1, ACTG2, ADAM23, ADAMTSL1, ALDH1A1, ALX3, AMPD3, ANGPTL5, ANKRD55, AREG, BARX1, BNC1, C1QL1, C4BPA, CAPN6, CASQ2, CCBE1, CCL26, CCN6, CD24, CDH19, CGN, CMTM5, COL26A1, CPXM2, CRACDL, CRB1, CRB2, CXCL14, CYP17A1, DDR1, DKK2, DLX4, DPP4, DTNA, ELMOD1, ELN, EN1, EVPL, F3, FAM217A, FAM3B, FMO2, FOXN4, FOXP2, FST, GABRB3, GALNT14, GAS2, GATA5, GFRA3, GJB3, GLP1R, GRB14, HAPLN4, HHIP, HMGCLL1, HOXA10, HOXA9, HOXB8, HOXC10, HOXC11, HOXC9, HOXD3, HOXD8, HS3ST4, HSPB7, HTR1D, IER3, IGF2BP2, IGSF5, IRX2, KCNMA1, KRT7, LAMP5, LHX8, LRRN4, MATN4, MEIS1, MLIP, MMP17, MMP27, MN1, MPZ, MSLN, MUC4, MYL11, MYO5C, MYRF, NEBL, NETO1, NKX3-2, NRIP3, NXPH2, OSR2, P2RY14, PITX1, PLAG1, PLP1, POPDC3, PRKAG3, PRR15L, PTGIR, PTK7, REEP1, RHPN2, RPRML, RSPO1, SCEL, SCG5, SCN3B, SDR42E1, SEL1L3, SELE, SFRP4, SGCA, SHOX2, SLC22A3, SLC6A2, SLIT2, SOX10, SYT8, TBX15, TBX18, TBXA2R, TENM2, THBS2, TMEFF2, TMEM132E, TMEM255A, TMEM61, TNFAIP6, TNNC2, UPK3B, VIPR2, VIT, WNT2
Column: 42003_2023_4523_MOESM3_ESM.xlsx-D10-Unnamed_60
Caption: Across all 250 adipose tissue samples, a total of **1**  Supplementary Data 1-45

Genes (347): ACAA2, ACSM3, ACTA1, ACTN2, ACTN3, ADAM18, ADAMTS7, ADAMTSL4, ADAMTSL5, ADCY2, ADGRD1, ADTRP, AK8, AKNAD1, AKR1B1, ALOX15, ALPK2, ANKRD23, ANKRD35, ANPEP, ARX, ASPG, ATP1A2, ATP2A1, ATP2B3, BCAM, BCAS1, BDH1, BEX5, BMP7, BRSK1, C1S, CA3, CACNA2D2, CADM3, CADM4, CALHM3, CALR3, CAMK2B, CARNS1, CASQ1, CAT, CAV3, CCDC33, CD207, CD24, CD244, CD320, CD38, CD74, CDO1, CFAP251, CGNL1, CH25H, CHST8, CIDEA, CIITA, CLDN11, CLDN15, CLDN19, CLDN20, CMKLR2, COL21A1, COL23A1, COL28A1, COL4A5, COL4A6, CPNE9, CRACD, CREB5, CSPG5, CTNNAL1, CTSD, CXCL10, CXCL9, CYB561, CYP17A1, DCLK3, DES, DGKB, DGKG, DHCR24, DIRAS3, DKK3, DKKL1, DLK2, DLX5, DMD, DNAH7, DNASE1L3, DPYS, DPYSL3, DRP2, DTNA, EDN1, ELF5, EMILIN3, ENO2, ENPP5, EPB41L3, EPHX2, ERBB3, EYA1, EYA2, FABP4, FAIM2, FAP, FBLN7, FBN2, FBXO2, FFAR3, FGF11, FGL2, FHOD3, FRMD1, FRRS1L, FSTL1, FZD2, GAL, GALNT17, GALNTL5, GARIN1B, GAS2, GCNT7, GFAP, GFRA3, GJC3, GLI1, GLP1R, GPR176, GPR37L1, GPR82, GRID2, HCN4, HJV, HMCN2, HOXB2, HOXB5, HOXC4, HRC, HRH1, HSD17B10, HSPB6, HSPB7, HTR4, HTRA4, HUNK, IDO1, IGDCC4, IL34, IRX1, ISLR, ITGA8, ITGB4, ITGB7, ITPKA, ITPR3, JPH2, JSRP1, KANK4, KCNH2, KCNK2, KERA, KIAA1549L, KIF1A, KLHL29, KLHL41, KRT18, LAMA3, LCN2, LDB3, LGI2, LINGO1, LMO3, LMOD2, LMTK1, LNP1, LPAR1, LRRC4C, LTBP1, MAG, MAP3K15, MASP1, MB, MBP, MDFI, MELTF, MESP1, MFAP5, MKX, MLIP, MPZ, MT3, MTMR7, MYBPC1, MYBPC2, MYF6, MYH11, MYL11, MYL2, MYLK2, MYO18B, MYOM1, MYOM2, NANOS3, NCAM1, NCMAP, NDUFA7, NEFL, NEURL1, NHSL1, NKAIN2, NOXO1, NPHS2, NRAP, NRGN, NRXN2, NSG1, NT5E, NTM, NTRK3, NUGGC, OBSCN, OLFML2A, PARD6G, PAX9, PCOLCE2, PDGFC, PDLIM3, PDZD7, PDZRN4, PFKM, PGAM2, PHACTR3, PHEX, PHF21B, PHYH, PIK3R6, PITX1, PKIA, PLA2G4A, PLCE1, PLCXD3, PLEKHB1, PLN, PLXNB3, PMP22, PNCK, POU3F2, PPP1R27, PPP2R2B, PRDM16, PRKCQ, PRRT1, PTHLH, PTPRU, PYGM, RAB6B, RARB, RBM24, REC114, RELN, RGS11, RGS18, RHBDL2, RHBG, ROBO2, ROR1, ROS1, RRAD, RTKN, RYR1, SACK1D, SALL2, SBSPON, SCD5, SCG3, SCN3B, SEMA3B, SEMA4A, SEMA4D, SERINC2, SERPINB5, SERTAD4, SFRP1, SFRP2, SGCG, SHOX2, SLAMF8, SLAMF9, SLC13A3, SLC13A4, SLC25A48, SLC26A8, SLC2A1, SLC43A2, SLITRK5, SMCO3, SMPD3, SMPX, SMTNL1, SNCG, SORCS1, SOX8, SOX9, SPOCK1, SRPK3, STAC2, STMN3, SULF1, SULF2, SULT2B1, SYT11, SYT9, TACSTD2, TAFA5, TAGAP, TCAP, TESC, THBS3, THRSP, THSD4, TMEM200A, TMEM205, TMEM255A, TMEM35A, TMIE, TNFRSF11B, TNNC2, TNNI1, TNNI2, TNNT1, TNNT2, TNNT3, TOX, TOX2, TRDN, TRIM54, TRIM72, TTN, TUBB4A, UGT8, UNC45B, WFDC3, WNK4, WNT10B, XIRP2
Column: 42003_2023_4523_MOESM3_ESM.xlsx-D10-Unnamed_63
Caption: Across all 250 adipose tissue samples, a total of **1**  Supplementary Data 1-45

Genes (264): ABCC8, ABI3BP, ACE2, ACKR3, ACKR4, ACSF2, ACSM3, ADAM33, ADAMTS19, ADAMTSL4, ADCY2, ADGRD1, ADGRG2, ALB, ALX1, ANGPT4, ANGPTL1, ANGPTL5, ANKRD55, ANO4, AOC1, APOA2, ARHGAP32, ARL14EPL, ARNT2, ATP2B2, ATP8B4, AXL, BMP4, BPI, C1QTNF7, C2, CA4, CALHM2, CAMK1D, CAMKK1, CASQ2, CCDC3, CCDC33, CCL24, CCN5, CCR10, CCR6, CD109, CD276, CDH26, CDH4, CDKN2B, CGNL1, CHRNB4, CHST8, CILP, COL14A1, COL16A1, COL1A2, COL21A1, COL6A6, CPAMD8, CPZ, CR2, CRLF1, CRYM, CXCL14, CYB561, DAPK1, DBN1, DCN, DGKI, DIO2, DIO3, DNAH5, DNM1, DRP2, DSC2, DUOX2, EFS, EIF4EBP1, EMID1, EMX2, EN1, EPDR1, EPPK1, EVC, F13A1, FAM124A, FAM180A, FAM180B, FBN1, FGF16, FGF7, FGF9, FMOD, FN1, FNDC1, FOXD1, FREM2, FRMD4B, GAL, GALNT15, GARIN1B, GAS1, GLT8D2, GPC3, GPR173, GSN, GUCA1A, HAND2, HAS2, HCN4, HOXC13, HOXC8, HPGD, HPN, HRH1, HTR1B, IL16, IRX1, ISLR, ISLR2, ITGA11, ITIH5, ITPR3, KAZALD1, KCNA6, KCTD19, KERA, KLF5, KRT7, KRT80, LIF, LIPC, LMX1A, LPAR1, LPL, LRP4, LRP8, LTC4S, LVRN, LYVE1, MAB21L1, MBNL3, MBOAT1, ME3, MINAR2, MLIP, MN1, MTUS2, MXRA7, MYBPHL, MYL3, NELL1, NPTX2, NPTXR, NRN1, NRXN2, NSG1, NUF2, NXPH2, NXPH4, OLFML2B, OSR1, OSR2, OTOGL, P2RY1, P2RY13, PCOLCE, PCOLCE2, PCSK6, PDGFRA, PERP, PFKP, PI3, PITX1, PKHD1L1, PKP1, PLK3, PLPPR4, PPL, PPP1R3G, PRDM6, PRG4, PRKCG, PRR5, PRSS23, PSRC1, PTGFR, PTGFRN, PTGIS, PTN, PTPRZ1, RAI2, RASSF10, REN, RGS22, RGS4, RGS7, RGS8, RHPN2, RNF182, ROR2, RPRM, RSPO1, S100A4, SCG5, SEL1L3, SELE, SEMA3B, SEMA3D, SEMA7A, SFRP4, SFXN3, SGK2, SHOX2, SHROOM1, SIM2, SLAMF9, SLC1A1, SLC30A3, SLC4A11, SLC6A2, SLC6A4, SLC8A3, SMKR1, SNTG2, SOX17, SPON1, SRPX2, STC2, TBX1, TBX15, TCIM, TEDC1, TENM1, TENM2, TGFBI, TH, THBS3, TMEM255A, TMEM61, TMEM63C, TMEM88, TMOD1, TNFRSF11B, TNFSF15, TNNC1, TNXB, TOX3, TPPP, TPPP3, TRIM29, TTC7A, TTC9B, TWIST2, UPK1B, USP2, UST, VCAN, VIT, WNT11, WNT2B, WNT4, ZBTB8B, ZNF385D, ZNF469
Column: 42003_2023_4523_MOESM3_ESM.xlsx-D10-Unnamed_66
Caption: Across all 250 adipose tissue samples, a total of **1**  Supplementary Data 1-45

Genes (13): EYA4, HOXA10, HOXA9, HOXC10, HOXC11, IGFBP3, IGFN1, MYL1, PI16, PITX2, TCF21, TCF23, WT1
Column: 42003_2023_4523_MOESM3_ESM.xlsx-D10-Unnamed_69
Caption: Across all 250 adipose tissue samples, a total of **1**  Supplementary Data 1-45

Genes (914): AAMDC, ABCA2, ABCA7, ABCC6, ABL2, ACACB, ACE2, ACOD1, ACSL6, ACSS3, ACTA1, ACTN1, ACTN2, ADA2, ADAM18, ADAM22, ADAM8, ADAMDEC1, ADAMTS1, ADAMTS16, ADAMTS4, ADCY7, ADGRB1, ADGRF3, ADGRG5, ADGRG6, ADIRF, ADORA3, ADRB3, AFAP1L2, AGAP2, AHCYL1, AK8, AKAP12, ALDH1A3, ALOX15, ALPK3, ALX1, ALX3, ANAPC11, ANGPT4, ANK3, ANKRD34A, ANTKMT, APOD, APOF, APOLD1, APTX, ARAP2, ARHGAP30, ARHGAP4, ARHGAP45, ARHGAP9, ARL4C, ARL8B, ARL9, ASPG, ASTN1, ATP13A3, ATP1A2, ATP1B1, ATP8A1, AURKB, AVPR1A, AZGP1, B3GALT2, B3GALT4, B3GNT6, BAD, BAIAP3, BASP1, BAZ1A, BCL11B, BCL2A1, BCL7C, BDNF, BEND2, BEND5, BIN2, BMP5, BMP8B, BMPR2, BMX, BOC, BOLA1, BRD3OS, BTG2, BTK, C1QL1, C1QTNF4, C1QTNF7, C1QTNF9, C4BPA, C7, C8G, CA12, CA13, CA8, CAGE1, CALB2, CALCB, CALCRL, CAMK2A, CAMK4, CAMSAP3, CAPN3, CAPN6, CBARP, CBL, CCDC116, CCL19, CCL22, CCL25, CCL5, CCNA2, CCND2, CCR3, CCR4, CCR5, CCR7, CD14, CD180, CD1D, CD1E, CD2, CD244, CD300A, CD300E, CD38, CD3D, CD3E, CD3G, CD4, CD5, CD53, CD6, CD68, CD69, CD79A, CD80, CD83, CD84, CD8A, CD96, CDA, CDCA8, CDH1, CDH11, CDKL4, CEMIP, CEMIP2, CEP295NL, CEP95, CERKL, CFAP100, CFI, CHCHD6, CHI3L1, CHMP2A, CHODL, CHST3, CILP2, CIRBP, CIT, CITED1, CKM, CLDN1, CLDN5, CLEC12A, CLEC4A, CLEC4D, CLEC6A, CLEC7A, CNN2, CNTFR, COL20A1, COL27A1, COL4A4, COL4A5, COL9A3, COMMD4, COMP, COXFA4L2, CPM, CPXM2, CRACDL, CREB3L3, CREB5, CREM, CRHR2, CRIP1, CRISPLD1, CRISPLD2, CRLF2, CRYGN, CRYM, CSDC2, CST7, CTNNA3, CTSS, CTSW, CXCL11, CXCL16, CXCL8, CXCR2, CXCR3, CXCR4, CYBB, CYFIP2, CYP24A1, DBP, DDAH1, DDX21, DEPTOR, DEUP1, DGAT2, DGCR6L, DGKH, DHDH, DISC1, DKK2, DLG2, DLK1, DLX3, DMAP1, DMBT1, DNAH8, DNAJC17, DOCK10, DOCK2, DOCK8, DOK2, DPCD, DPEP2, DPP4, DPT, DRC3, DRC4, DSG2, DSP, DUOXA2, DUSP1, DUSP2, DUSP4, DUSP5, E2F7, EDIL3, EEF1A2, EEIG1, EEPD1, EFCAB11, EFEMP1, EIF3J, ELFN1, ELFN2, ELMOD1, EMB, EN1, EOMES, EPPK1, EPS8L2, ERBB3, ERICH2, ESRP2, EVI2A, EVI2B, EVPL, EXOC1L, F11, F2RL3, F5, FABP1, FAM151A, FAM180B, FAM229A, FAM24A, FAM3B, FASLG, FBLIM1, FBLN5, FBXL15, FBXL8, FBXO36, FCGR3A, FDX2, FEV, FGF2, FIBCD1, FKBP1B, FLNC, FLT1, FLVCR1, FMC1, FMNL1, FMO2, FN1, FOLR2, FOLR3, FOSL1, FOXC1, FOXC2, FOXD3, FOXF1, FOXM1, FUT7, FXYD7, FYB1, G0S2, GABRA1, GALNT14, GALNT6, GALNTL5, GALR3, GALT, GAN, GATA6, GCAT, GCNT4, GCSH, GDF11, GEM, GFOD1, GFPT2, GFRA1, GIMAP6, GJC2, GLA, GLDN, GLS2, GNAT1, GNG13, GNG4, GNGT1, GPAT2, GPAT3, GPBAR1, GPC3, GPR17, GPR174, GPR18, GPR3, GRAP2, GRK3, GRK4, GSN, GSTO2, HAND2, HAS1, HBEGF, HCAR2, HCLS1, HCST, HDAC11, HDDC2, HDGFL2, HINT2, HIVEP3, HK3, HMCN1, HOXA11, HOXA13, HOXB2, HOXB7, HOXC12, HPSE, HRCT1, HRH2, HS3ST1, HS3ST2, HSPA4L, HSPA6, HSPA8, HSPH1, HYI, ICOS, ICOSLG, IGFBP2, IGFN1, IGSF10, IGSF3, IGSF5, IKZF1, IKZF2, IKZF3, IL10RA, IL11, IL12RB2, IL15RA, IL18RAP, IL1B, IL1RN, IL2RB, IL2RG, IL36R, IL6, IL7R, INAFM1, INHA, INKA1, IPCEF1, IQANK1, IQCF1, IQCN, IRAG2, IRF4, IRF8, IRX1, IRX2, IRX3, IRX5, ISL1, ISOC2, ITGAX, ITGB1BP2, ITGB2, ITGB3, ITK, ITPKB, IZUMO4, JAK3, JUNB, KBTBD12, KBTBD6, KCNA4, KCNA5, KCNH4, KCP, KCTD17, KCTD19, KIAA1549L, KIF14, KIF18B, KIF4A, KIF6, KLHL41, KLHL6, KLKB1, KRT23, KRT7, KYNU, LAMC2, LAMP3, LAMTOR4, LAPTM5, LBX2, LCK, LCP1, LCP2, LDLR, LEF1, LGMN, LIPG, LMNTD1, LMNTD2, LMOD1, LONRF3, LOX, LPCAT2, LPXN, LRRC25, LRRC8C, LTC4S, LTF, LUZP2, LY6G6C, LY75, LY9, LYN, MAFA, MAFB, MANEA, MATN4, MBLAC1, MDM4, MEF2B, MEFV, MEGF10, MEGF6, MEI4, METRN, METTL24, METTL27, MEX3A, MGAT4C, MGLL, MGMT, MIA, MKRN2OS, MMAB, MMP19, MOGAT1, MORN3, MPEG1, MPG, MRPL23, MRPL36, MRPL41, MSR1, MTLN, MTMR8, MYBPC1, MYBPC3, MYH1, MYH2, MYL1, MYO15A, MYO16, MYO18A, MYO18B, MYO7B, MYOCD, MYOZ3, MYRF, MZT2B, NAA80, NAIP, NANOS3, NAPSA, NCAM2, NCF2, NCKAP1L, NCMAP, NDC80, NDUFA13, NDUFA2, NDUFB10, NDUFB7, NETO1, NFAM1, NFU1, NGF, NGFR, NHERF4, NKD2, NKG7, NKPD1, NKX3-2, NLRC3, NLRP1, NLRP2, NLRP3, NMB, NME3, NOTUM, NOXA1, NPPC, NPTX1, NR4A1, NR4A2, NR4A3, NRIP2, NRIP3, NRK, NRROS, NUDT14, NUDT16, NUDT18, NUDT9, NUP210, NUPR2, NUTM1, NXPH4, NYX, OLFM2, OLR1, OMD, OSCP1, OSM, P2RX7, P2RY1, P2RY8, PABPN1L, PADI2, PADI4, PAQR8, PARD6B, PARVG, PAX1, PAX3, PCNX2, PDCD1LG2, PDE10A, PDE4D, PDGFRL, PDK4, PDPN, PDXK, PDZRN3, PEG10, PER2, PET100, PGF, PHACTR2, PHF24, PHF7, PI3, PIGZ, PIK3AP1, PIK3R3, PIK3R5, PILRA, PILRB, PIM1, PIP5K1B, PITPNM3, PKD1L2, PKIA, PKLR, PLAGL2, PLAT, PLAUR, PLCXD1, PLCXD3, PLEK, PLEKHF1, PLEKHN1, PLK3, PLPPR3, PLPPR5, PLS1, PLXNC1, PNP, PNPLA3, POLN, POLR2A, POLR2L, POMC, PON3, POPDC2, POU2AF1, POU2AF3, PPARGC1A, PPM1E, PPP1R35, PPP1R3G, PRDM5, PRDX4, PREX1, PRF1, PRKAG3, PRKCB, PROM1, PRR22, PRRG2, PRRT3, PRRX2, PRSS36, PSCA, PSD4, PSMG3, PTAFR, PTCH2, PTGER4, PTGIR, PTPDC1, PTPN14, PTPN7, PTPRC, PTPRE, PTPRJ, PTPRO, PTPRQ, PTPRU, PTTG1, PTX3, PYY, RAB11FIP4, RAB19, RAB3B, RABAC1, RAC2, RALY, RAP1GAP2, RAPGEFL1, RAPH1, RARRES2, RASAL3, RASGEF1C, RASGRP1, RASL11A, RASL11B, RASSF5, RELT, REM2, REN, REX1BD, RGS1, RGS2, RGS20, RGS5, RHBDD3, RHBDL1, RHBDL3, RIMBP2, RIPOR2, RIPOR3, RNF122, RNF224, ROMO1, RORC, RP9, RRAGC, RRM2, RTN4RL2, RUBCNL, RUNX1, RUNX3, RWDD3, S100A13, S100A14, S100A4, S100G, S1PR3, SAMD5, SAMHD1, SAMSN1, SASH3, SBSN, SCN5A, SCN7A, SCRG1, SCT, SCUBE3, SDR16C5, SDS, SELENOO, SEMA4A, SEMA7A, SEPTIN1, SERPINA5, SERPINE1, SERPINE3, SEZ6L2, SFRP1, SFRP2, SGK1, SH2D1B, SH2D2A, SH2D5, SHISA2, SHISA3, SHPK, SIK1, SIM2, SIT1, SIVA1, SKA3, SKAP2, SLA, SLA2, SLAMF1, SLAMF6, SLC11A1, SLC15A3, SLC17A9, SLC19A1, SLC1A1, SLC24A3, SLC25A53, SLC2A4RG, SLC34A3, SLC35F1, SLC38A1, SLC46A2, SLC4A7, SLC6A17, SLC7A4, SLC7A5, SLC7A8, SLC8A1, SLCO2A1, SLCO4A1, SLIT2, SMAD9, SMIM32, SNCG, SNRNP25, SNRNP70, SNX20, SOCS1, SOCS3, SOD3, SORL1, SOX7, SOX8, SP5, SP6, SP9, SPA17, SPATC1L, SPDYA, SPIB, SPN, SPP1, SQOR, SRRM3, ST8SIA2, STAC2, STARD8, STAT3, STAT4, STC2, SULF1, SUSD3, SUV39H1, SV2A, SYK, SYNDIG1, SYNJ2, TAF4B, TANC2, TBC1D10C, TBX5, TCERG1L, TCF21, TCF23, TCIM, TEX28, TF, TFAP2B, TGFBR3L, TGM2, THBD, THSD4, TIFA, TIMP2, TIMP3, TIPARP, TLR2, TLR9, TM4SF19, TMEFF1, TMEFF2, TMEM132C, TMEM151A, TMEM154, TMEM156, TMEM160, TMEM170B, TMEM190, TMEM229B, TMEM247, TMEM273, TMEM51, TMEM61, TMEM71, TMEM74B, TMEM80, TMEM91, TMEM98, TMTC1, TNFRSF18, TNFRSF19, TNFRSF1B, TNIK, TOP1, TP53I13, TP53INP2, TPGS1, TRAF3, TRAPPC3L, TREM2, TREX2, TRH, TRIM29, TRPM6, TRPV4, TSR1, TSSC4, TST, TTC12, TTR, TUBB4A, TULP2, UBASH3B, UBE2QL1, UBR1, UBXN6, UCP1, UNC13A, UNC13C, UNC5C, UNC5D, USP40, VAT1L, VAV1, VGLL4, VIPR1, VSIG4, VWA5A, WDFY4, WDR54, WNT10A, WT1, XCR1, XKR4, YJEFN3, ZACN, ZBP1, ZBTB2, ZBTB46, ZFP36, ZFR2, ZFTRAF1, ZIC4, ZNF366, ZNF385B, ZNF524, ZNF580, ZNF783, ZNF821, ZNHIT1, ZNRF2, ZSWIM6
Column: 42003_2023_4523_MOESM3_ESM.xlsx-D10-Unnamed_72
Caption: Across all 250 adipose tissue samples, a total of **1**  Supplementary Data 1-45

Genes (131): AGRN, ALX4, AMPD3, ARHGEF5, BARX1, BASP1, BNC1, C4BPA, CAPN6, CCL21, CD248, CDH1, CDH11, CFI, CGN, CITED1, CLDN1, CLDN11, CLEC3B, CLIC5, COL26A1, COL4A5, CRB1, CRB2, CRB3, CRISPLD1, CRYAB, CXCL14, CYP17A1, DACT2, DGKI, DPP4, DSP, ECM1, ELMO3, EN1, EPOR, EPPK1, ERRFI1, ESYT3, EVPL, EYA1, EZR, FAM229A, FMO2, FOXN4, FOXP2, FST, GAS1, GATA5, GJB3, GPM6A, GPR68, HOXA10, HOXA9, HOXC10, HOXC11, HOXC9, HOXD3, HOXD8, HOXD9, HS3ST4, HSD17B1, HTR1D, IGFBP2, IGSF5, IRS4, IRX1, IRX2, ISL1, KBTBD6, KRT19, KRT7, LAMP5, LRRN4, MAB21L1, MATN4, MCOLN2, MMP27, MPZL2, MSLN, MT3, MYRF, MZT2B, NKX3-2, OAT, OLFML3, OLR1, P2RX7, PARD6B, PCOLCE, PKP1, PRKAG3, PRRX2, PRSS36, PTGFR, PTPRF, PTPRQ, RAB11FIP4, RHPN2, RSPO1, RSPO3, RTN4RL1, S100A4, S100G, SCEL, SEL1L3, SFRP4, SH3RF2, SHOX2, SHROOM3, SLC1A1, SLC22A3, SLC2A4RG, SLC39A8, SLC7A10, SLIT2, SNAP25, SYNPR, TAFA5, TBX1, TBX15, TENM2, THBS2, TTC22, UNC5C, UPK1B, UPK3B, VIPR2, WNT10A, WNT16
Column: 42003_2023_4523_MOESM3_ESM.xlsx-D10-Unnamed_75
Caption: Across all 250 adipose tissue samples, a total of **1**  Supplementary Data 1-45

Paper: PMC9908986 (part 9 of 13)
